Paper: PMC12894745
Source: Rummagene, which extracts columns of genes from supplementary tables. Genes are given as human symbols even where the study used another organism, and not in the table's order.

Column: 41540_2025_Article_645.nxml-Table_1-Ligand
Genes (6): ADAM15 CD2 CXCL10 FGF2 MDK TNFSF13B
